Paper: PMC4843125
Source: Rummagene, which extracts columns of genes from supplementary tables. Genes are given as human symbols even where the study used another organism, and not in the table's order.

Column: v1.xml-Table_1-Gene_symbol
Genes (12): ANXA2, DECR1, HDGFL2, HLA-A, LGALS3, PHB2, PKM, PPP1R12A, PSMC5, PYCR1, RDH11, TFRC
